Paper: PMC7442816
Gene lists read by software from the paper's tables and supplementary files (Rummagene). Names were converted to human gene symbols, whatever the organism studied; row order is not kept.

Column: 42003_2020_Article_1185.nxml--Unnamed_3
Caption: To validate the GWAS results, the lead SNPs from each of the 2,0**1**  Associations with sarcoidosis found in the CCL24, STYXL1-SRRM3, and C1orf141-IL23R loci across all three cohortsNearest geneCCL24TMEM120AMDH2C1orf141IL23R
Genes (5): C1orf141, CCL24, IL23R, MDH2, TMEM120A
